Paper: PMC11609587
Source: Rummagene, which extracts columns of genes from supplementary tables. Genes are given as human symbols even where the study used another organism, and not in the table's order.

Column: CAM4-13-e70393-s003.pdf-2-Unnamed_0
Genes (9): AAMDC, KCNMB2, BICC1, ACAD11, ANK3, ADAMTS14, ADO, ADIPOQ, CEP97
